Paper: PMC10923876
Gene lists read by software from the paper's tables and supplementary files (Rummagene). Names were converted to human gene symbols, whatever the organism studied; row order is not kept.

Column: 41418_2024_1257_MOESM1_ESM.pdf-6-gene_id; 41418_2024_1257_MOESM1_ESM.pdf-6-gene_name
Genes (24): ALPP, AMIGO2, AXL, CALB1, F3, FKBP5, G3BP2, GANAB, GAS1, HELZ2, IL1B, ITPK1, KDM5B, KRT5, LAMC2, MAOA, NNMT, OAS2, PHLDA1, PPT1, SERPINB2, SERPINE1, SPOCK1, TPM4

Column: 41418_2024_1257_MOESM1_ESM.pdf-7-ENSG00000114942; 41418_2024_1257_MOESM1_ESM.pdf-7-EEF1B2
Genes (41): ABLIM3, ADAM15, ADAMTS6, ANGPT1, ANXA3, BLOC1S2, BST2, CASP7, CDK14, CMIP, COL5A1, CYFIP1, EIF5B, ELL2, ETS1, G0S2, HMGA2, IFI27, IFI44L, IFI6, IFIT1, ITGA2, ITGA6, LOX, MAFB, MAP2, MMP1, MMP15, MUC1, MX2, NEK7, OAS1, RAD18, RIPOR2, SCNN1A, SPTLC1, SUCO, TMEM268, TMEM9B, TRIM22, VEGFC

Column: 41418_2024_1257_MOESM1_ESM.pdf-8-ENSG00000180776; 41418_2024_1257_MOESM1_ESM.pdf-8-ZDHHC20
Genes (39): BEST2, CEBPD, CENPQ, CMPK2, DMBT1, DTD2, EPSTI1, ETNK2, FGFR3, FZD4, GPR153, GPRC5B, HEPHL1, HR, HTR3A, INSYN2B, KCTD9, KRT81, MINDY2, MT1X, NCF2, NRG1, OGFR, PAPLN, PFKL, PXYLP1, RNF111, S1PR1, SAA1, SLC15A3, SNX24, SPOPL, TAF4B, TNFRSF9, TNS2, TPD52, ZBTB16, ZMAT3, ZNF114

Column: 41418_2024_1257_MOESM1_ESM.pdf-9-ENSG00000197766
Genes (39): ACSL5, ADAMTS7, AKR1C1, CA9, COL8A1, CROT, CSF2, DENND10, DPYSL3, EMB, ESM1, FBN1, HMOX1, INPP4B, ITGB8, JPH2, KRT14, MED20, MEX3A, MMP13, MMP3, MYO1G, NAV3, NID2, NLRP1, NXPE3, OSBP2, OSTF1, PPP3CC, ROS1, SEMA3A, SLC16A2, SLC7A2, SOCS2, SSC4D, SYT15B, XAF1, ZNF267, ZNF616

Column: 41418_2024_1257_MOESM1_ESM.pdf-9-CFD
Genes (38): ACSL5, ADAMTS7, AKR1C1, CA9, COL8A1, CROT, CSF2, DENND10, DPYSL3, EMB, ESM1, FBN1, HMOX1, INPP4B, ITGB8, JPH2, KRT14, MED20, MEX3A, MMP13, MMP3, MYO1G, NAV3, NID2, NLRP1, NXPE3, OSBP2, OSTF1, PPP3CC, ROS1, SEMA3A, SLC16A2, SLC7A2, SOCS2, SSC4D, XAF1, ZNF267, ZNF616

Column: 41418_2024_1257_MOESM1_ESM.pdf-10-ENSG00000165124; 41418_2024_1257_MOESM1_ESM.pdf-10-SVEP1
Genes (37): ADTRP, AKR1B10, ARMC12, ARTN, C1orf116, CCDC68, CILP, CTBS, CYP1B1, DAB2, DCN, DOCK4, ECM1, EGLN3, EPGN, FIGN, GLP2R, HSD11B1, IFITM1, IP6K3, KCNQ1, KICS2, KLC3, LGALS9, MED12L, MLIP, MUC13, MX1, PKIA, PRR20G, SCG5, SLC2A3, STXBP6, SULF1, TMEM255B, TNFSF15, ZCCHC2

Column: 41418_2024_1257_MOESM1_ESM.pdf-11-ENSG00000119698; 41418_2024_1257_MOESM1_ESM.pdf-11-PPP4R4
Genes (30): ABCA13, AMTN, ATP8A2, C5AR1, CAMK1G, CCN5, CYB5R2, EDN2, FGF21, GMPR, GPR3, HPGD, HRCT1, IL1RAPL1, LY6D, MALL, MEFV, MRM1, NEURL1B, PNMT, PRDM1, PTPRR, RNFT2, SLCO2A1, SP140, SYNC, SYT1, SYT15, TMCC2, TRIM31

Column: 41418_2024_1257_MOESM1_ESM.pdf-12-ENSG00000117245
Genes (32): ANGPTL5, ANOS1, ATOH8, C4B, CEACAM19, CIITA, COL13A1, CPA3, CPM, FAM156A, FGL1, FMN2, GALNT15, GCOM1, KLRD1, LCK, LEPR, LSAMP, MARCHF4, MYH15, NLRP10, PDK4, PLAAT2, PTPRN2, RAB3B, RUBCNL, SORBS2, SUN3, SYTL2, TIE1, TLR1, TMEM63C

Column: 41418_2024_1257_MOESM1_ESM.pdf-12-KIF17
Genes (31): ANGPTL5, ANOS1, ATOH8, C4B, CEACAM19, CIITA, COL13A1, CPA3, CPM, FAM156A, FGL1, FMN2, GALNT15, GCOM1, KLRD1, LCK, LEPR, LSAMP, MYH15, NLRP10, PDK4, PLAAT2, PTPRN2, RAB3B, RUBCNL, SORBS2, SUN3, SYTL2, TIE1, TLR1, TMEM63C

Column: 41418_2024_1257_MOESM1_ESM.pdf-13-ENSG00000184838; 41418_2024_1257_MOESM1_ESM.pdf-13-PRR16
Genes (22): ADGRF4, ARL2BP, C1orf210, C4A, FAM227B, FCMR, FOXA2, HOGA1, IGFN1, KIAA1549L, LRRN4, MFAP4, MMP7, NLGN1, PROX1, SEMA6C, SMIM11, TMEM59L, TNFRSF19, TPO, XKR3, ZBED2

Column: 41418_2024_1257_MOESM1_ESM.pdf-16-ENSG00000258654; 41418_2024_1257_MOESM1_ESM.pdf-16-AC026495_1
Genes (10): ANGPT4, ANKRD2, C11orf42, DNAH5, IL23A, NGF, OTOF, PLA1A, SEMA5A, TEX19
